Paper: PMC7222373
Gene lists read by software from the paper's tables and supplementary files (Rummagene). Names were converted to human gene symbols, whatever the organism studied; row order is not kept.

Column: antioxidants-09-00323.nxml--Target
Caption: of the monoclonal antibodies used in this study for targeting several cell surface receptors (**Table 1**)  Antibodies and clones used in this studyCD11bCD11cCD14CD16CD32CD45RACD55CD69CD71CD163CD271HLA-ABCP2Y2
Genes (7): CD14, CD163, CD55, CD69, NGFR, P2RY2, TFRC
